Paper: PMC9996550
Source: Rummagene, which extracts columns of genes from supplementary tables. Genes are given as human symbols even where the study used another organism, and not in the table's order.

Column: 521_2023_Article_8430.nxml--Class
Caption: that some classes were more successful than others. As we can see in Table **6**  Match per classSDD+momC0C1C2C3C4C5C6C7C8C9
Genes (7): C2, C3, C4A, C5, C6, C7, C9
